Paper: PMC9858960
Source: Rummagene, which extracts columns of genes from supplementary tables. Genes are given as human symbols even where the study used another organism, and not in the table's order.

Column: genes-14-00106.nxml--Gene_Name
Caption: and variants of conflicting interpretation of pathogenicity identified in this study is shown in **Table 5**  List of variants of uncertain significance and variants of conflicting interpretation of pathogenicity identified with multi-gene panel sequencingAXIN2BRIP1XRCC2APCSTK11MSH2MUTYHPALB2NF1PALIDBARD1SYNE1PALLD
Genes (12): BMPR1A MUTYH BRIP1 ERBB2 BRCA1 MEN1 NEK2 GEN1 RAD50 RET ATM APC

Column: genes-14-00106.nxml--Gene_Name_1
Genes (12): MSH2 APC BRIP1 MUTYH NF1 XRCC2 BARD1 SYNE1 STK11 PALB2 PALLD AXIN2
